Paper: PMC12830281
Source: Rummagene, which extracts columns of genes from supplementary tables. Genes are given as human symbols even where the study used another organism, and not in the table's order.

Column: main.nxml-Table_2-Protein_name_Abbreviation
Genes (8): NT5E LOXL2 IDO1 MMP2 LOX HGF MMP3 MME

Column: mmc1.docx-0-Protein
Genes (45): CXCL14 NT5E COL1A1 VEGFA SMAD4 MMP2 HSF1 THBS2 SFRP4 COL6A2 CAV1 WNT5A CD274 LOXL2 IDO1 WNT7A MMP3 MMP9 IL6 TIMP2 LOX MMP1 FGF5 MMP14 POSTN MME CXCR4 SMAD2 FGF2 STAT3 COL1A2 PDPN SPARC SMAD3 SNAI1 TIMP1 FXYD1 C5AR2 TP53 HGF MMP11 COL6A1 FAP COL5A3 TIMP3

Column: mmc1.docx-1-Table_S2_The_docking_binding_energy_between_Que_and_protein_1
Genes (45): COL1A2 NT5E COL1A1 FGF2 MMP9 CD274 MMP2 SPARC SULF1 IDO1 THBS2 MMP11 TIMP3 MMP1 TIMP1 WNT5A COL5A3 FAP LOX HSF1 PDPN FGF5 COL6A1 MME TP53 SMAD3 SMAD2 FXYD1 SMAD4 MMP3 TIMP2 MMP14 STAT3 POSTN VEGFA SNAI1 HGF COL6A2 C5AR2 LOXL2 SFRP4 WNT7A IL6 CXCL14 CAV1
